Paper: PMC5626511
Source: Rummagene, which extracts columns of genes from supplementary tables. Genes are given as human symbols even where the study used another organism, and not in the table's order.

Column: pgen.1006997.s014.xlsx-S8_Table-Unnamed_4
Caption: of gene annotations, to HGNC (HUGO Gene Nomenclature Committee) gene symbols, is included in **S8 Table**  Candidate gene names for unannotated Oar v3.1 protein-coding genes: shortlist.(XLSX)  Click here for additional data file
Genes (938): C10orf53, MMGT1, WDR24, MDM4, RPS12, CXXC4, NAA30, RPL10, OR51G1, ZNF451, VAMP2, DLAT, WTIP, TMEM8B, MTHFD2, L3MBTL1, OR2L2, XKR6, NKX6-1, TMED9, RPL27, TMEM231, RBFOX1, CLEC6A, RPS14, MED27, PACRG, EFNA3, TMEM81, TAAR6, IQCF3, OR4K14, FOXF1, PIGY, OR52A5, DUT, SLC22A10, ENPP3, ARHGAP19, OR6C2, ETFA, TAF11, TLCD3A, MOBP, ATOX1, FLVCR2, ICOSLG, TMPO, TOMM5, RPL37, ZNF282, SLC7A3, SHISA6, KIF26A, NASP, BLOC1S3, CRHR1, ALG9, CIMAP3, SMYD3, ARHGEF10L, RAD54B, ACSF3, EIF4A2, TRIM64, UNC80, LEMD2, TOP1, SKIC8, FAHD2A, CTNNA2, AIMP1, OR51A4, TMEFF1, ENTPD1, NMT1, ARPC1A, PFDN2, FBXW10, MCPH1, IL1RAPL1, OR51G2, OR52H1, ZNF621, AUTS2, SQOR, PRR22, CDK11B, DMD, KCNJ1, AEBP2, GPR176, SULT1A1, CASR, ATP6V0E1, ZFYVE28, PYCR3, SUMO3, TRIM59, AQP7, EXOC3L2, VN1R2, DPPA4, PHPT1, RHOG, ANAPC10, TAMM41, SET, OR52M1, TIGD1, CTBP2, ATP5MF, DAP, MARCKS, PDLIM2, LY6G5B, VASN, CHKB, RILP, GSR, UVRAG, CYSRT1, HAS2, FBXW5, THOC2, SHROOM3, CTNNA3, VSTM2B, ZSCAN31, FJX1, MATR3, THSD4, SMS, RNF168, DYNC2I2, CSAD, SRSF6, RPS10, SNX7, SENP3, SPIN2B, DAZL, RNASET2, VN1R4, SYNJ2BP, OR8G1, NDUFC2, ZNF703, PDXK, U2AF1L4, SF3B4, CEP162, CHRAC1, OR51I2, ZKSCAN5, SLC6A9, ZCWPW2, STRBP, TP53INP2, DEGS1, COG8, BEX2, PA2G4, NOL12, BMP2K, OSBPL1A, DTD2, CHSY3, OR8B3, LTC4S, FER, SLC2A5, STUM, HMGA2, RUFY1, WFDC3, BHLHA9, EID1, MRPL15, LRRC30, SORBS2, COPB1, GIMAP7, DERA, TMEM121, SLC25A51, OR2B11, GALNTL6, TMPRSS11E, UBE2F, PHF11, KCNE1, YWHAE, MSI2, UCHL3, NDUFA9, CLN3, SCAND3, GABPA, BCCIP, DEFB119, CCZ1, CCDC25, NMU, P2RX5, BOD1, ANP32A, OR8A1, ZNF2, OR2G3, CAPZA1, RPL22L1, VHL, LRAT, IRF2BP2, NEUROG2, OR2AT4, AHCY, MRPS17, NPHP4, SCARB2, TJP2, CORO2A, BMX, OR8K3, EOLA1, IL10RB, LSM6, AGL, NME3, DNMT3L, CBY3, SNX10, DBNDD1, PTF1A, ZNF787, TEAD2, PTPRS, AIF1L, CCSAP, ZSCAN26, LACC1, CHMP5, GTF2H2, MED4, NBL1, ICAM4, MRPL41, DNAJC14, KRT18, LHFPL3, UFC1, TBC1D12, MAP2K3, PTTG1, RPS6, CACNA1B, YAF2, EMG1, PRRT3, OR52K1, FSBP, CSTF2T, CYB561D2, SERTAD2, CYB5R5, CLTRN, RPL7L1, SYN3, GOLGA3, KIF11, MOCS2, PI4K2B, HBS1L, MPHOSPH6, PGRMC1, CELA2A, PPP1R2, PSMA1, EPPK1, IER3IP1, PDCD5, DTD1, SRP19, MMD, PRAME, RPL10A, RNASE12, NELL1, ZNF148, DRC4, IMPACT, TRAPPC10, OR5V1, NDUFA7, SATL1, EXOC4, PSENEN, SPATS2, BABAM1, OR51V1, ANAPC11, AOC1, GOLPH3L, GIMAP5, EEF1B2, IRX1, UBE2QL1, RAB40B, DNAJB8, MOGAT2, SLC7A13, RNASE7, CIAO2A, GSG1L, ATF7, DNAAF19, PAPSS1, MIS12, HPSE2, NFU1, POU6F2, HS6ST2, CATSPERZ, POU6F1, COA6, HNRNPC, HCAR2, CDC26, SLC2A3, SSU72, PIR, ZBTB45, NPFFR2, LRRC4B, CRYBG3, MANEAL, HAUS3, PFDN5, CXADR, GSK3A, MKRN1, AGRN, CDK18, RPF2, MROH2A, PKIA, MAP3K20, POLR3F, TMED6, FFAR3, ATG5, MCM2, OR52K2, ACAD10, HOXA4, NEURL4, CDH23, OR56A4, DNAJB11, PRORP, OTUD1, ZNF850, BUB3, UBD, AKR1B1, SYT2, ZKSCAN7, ZFX, BBIP1, PDHB, SHISA9, PDCD6, PRSS36, PYURF, OR51F2, CPEB2, ARMCX6, ADRA1B, BCDIN3D, EGR1, KBTBD4, OR5W2, SNURF, TIMM23, SCAMP2, NDUFAF4, EPS8L2, GRM8, TPX2, SMIM7, EBF1, ATP5F1E, EI24, SRSF10, SERF1A, PTP4A1, CMBL, HMX2, NDUFA5, DUSP5, ACOXL, NIP7, SLC11A1, USF1, ABCA3, DNAJA1, OR2W1, NUDT3, ANKRD63, TLCD4, PFN1, BBS1, CCDC86, CILP2, RPE, TMEM132D, FAM89A, TRUB2, DNAJC19, POP1, MRPL13, OR51M1, EVA1B, RNF113A, GSX2, TBP, ABTB3, PAWR, BLVRA, LTV1, RPL4, EXOSC6, TAF5L, OR52D1, USP32, TCERG1L, TFG, LCOR, VAMP8, PPDPF, NDUFAF2, HOXA9, MUSTN1, USP16, RERE, RPLP0, NAP1L1, XKR4, TIMM17A, TECPR1, RTTN, POLE3, ZNF566, TMBIM4, AOPEP, CABLES1, RPS27A, MRPL30, AP3S1, RPL3, MOCS1, CPPED1, UBE2H, LYNX1, PDX1, RDH12, SLCO1B3, RPL38, RPS13, CUL7, MRPS2, MTHFS, MXRA7, CSTB, TRIM54, EFCAB14, PNP, ZNF623, SLC25A44, GPBP1L1, PAPOLA, PSMC6, STEAP1, TAC3, SNAPC2, BLOC1S5, BORCS7, TMEM14C, MAEA, CBFA2T2, TFB2M, FBXO27, ALPI, FYTTD1, SUPT3H, LEKR1, MSL1, DACH2, CFAP44, TMEM88, SHTN1, RPL7A, OR10C1, VNN2, ZNF263, SLC8A1, ARVCF, KDM4C, GPR39, SLC39A14, ZC3H11A, HOXD9, ERH, MICAL2, WNT10B, DHH, IDS, RPS15A, NRTN, CRTC2, HOXB8, RPL6, APEX1, CLIC6, IMMP2L, COMMD7, TMEM45A, SMUG1, TPD52L3, SNX29, LKAAEAR1, FAM222A, HS2ST1, PRPF18, NDUFB11, OR52E1, BET1, MROH7, DNAJC2, ASPH, ZMYND8, ATRIP, CENPO, ANKRD9, ATMIN, RAB3IP, TARDBP, CTF1, OR2Z1, PPM1L, PTCH2, RBM4, NPDC1, SLIRP, SMIM8, ZNF483, RUMY1, RPS15, FAM174A, SIRPA, DSCAM, RALYL, VCF1, CLDN22, PWP2, HDGFL3, N4BP2L2, TMED7, VAMP3, PCMTD2, CYP2J2, CELF6, GRK1, DEFB107A, IRS2, ALDH3A2, YKT6, ERMAP, ZNF160, SH3RF1, OR1A1, RNF146, GPR141, OR7A17, SF3B5, PPOX, SGK3, RYBP, OR12D2, NCBP2, UQCRFS1, OR52E4, WWP1, TRDN, TIMM8A, MUL1, CACNB4, OR52A1, OR2J3, DACH1, ANKHD1, MTA3, CBS, CNPY2, ECHDC2, ZIC5, PRRX1, SLC22A9, EXOC1, RPS24, CCT6A, DNLZ, ASAH2, PTGES2, CFAP298, ASB3, ZRANB2, PSMB6, OR5H2, HECTD4, ISY1, HAND2, KLRC1, OR11G2, BTN1A1, TSTD1, SLC22A17, ZCRB1, PIM3, WRNIP1, FAM25A, ZFP14, TSTD3P, DYNLT2B, GRIN1, SNU13, TNK2, NICN1, C2CD4A, TMEM178B, ALG1, LYRM9, PAICS, SPEG, HIGD1A, GSTM1, RNF135, OR2T27, PROSER2, WDR45B, TSR2, HIC1, NDUFB8, PITHD1, CCDC71L, NREP, RNF220, NFYB, PPAT, VPS33A, HHAT, PDLIM1, DDT, ROBO1, ALG10B, GPN3, AADAC, PEBP1, KCNJ12, C1QTNF3, HES7, FAM107B, PPP1R14B, AIFM3, OR10A3, UPP1, FGF13, GUSB, SKP2, CEP170B, SERGEF, SYP, ACSL6, LOC102724023, PLSCR1, NPL, OLA1, DNAJC8, RPS25, SHH, CLRN1, RPP14, ZNF181, DEFB105A, ERCC6L2, SH3BGRL3, CMPK2, TRIM71, TAF15, PMFBP1, ZMYND19, RCN3, OR51I1, C1GALT1C1, XRCC6, MIA, MAGEA10, KCTD8, ANKRD44, TMEM80, CDK3, SENP8, HERC6, CXCL17, ZSCAN16, SYNPO2L, FBLIM1, CLNS1A, SPATA31F1, LGALS7, HMGB2, EVI2A, DCAF4, SLFN12L, ANP32B, TMEM121B, TTC27, FGFBP3, SC5D, PTPRG, ZC3H14, NDUFA11, BMI1, VGF, GP6, PSMD9, BACC1, EMX1, IER5, KATNBL1, GSTO1, OR10K1, ART5, MLYCD, EFHD1, SETMAR, MRGPRX2, FAM110B, INSM2, LAMB4, C1QL3, PCDH11X, ANAPC15, MEA1, INPP1, PSIP1, LOXHD1, SPAG5, CALHM4, WSB1, NSG2, OR2H2, PKD1L2, DYRK1B, HIBADH, RPL9, CP, RPL23A, OSBPL9, POU4F1, CFAP251, FSCN3, SCHIP1, DNAH12, EZH2, KRT222, GK, RIPOR2, GARIN1A, QRSL1, OR4K13, CAPZA2, TM9SF2, FBXO16, ZNF709, RBM7, PCGF3, CFAP36, OR8J3, COX17, TMEM170A, RRAGC, PRSS58, ZRSR2, TIMCC, TOPORS, FGF14, SMN1, KCNMB2, TAP2, OR2B2, OR4C46, MORF4L1, NDUFB1, CKB, CCND1, MEIOB, HNRNPUL2, RNF14, OR4E1, CIRSR, DCLK1, PTGR2, DLGAP2, WIPI1, HTATSF1, MAFA, EZR, TNNI3K, FBXL17, PYCR2, VMA22, CD63, ZNF322, OOSP1, HNRNPK, RAPGEF6, OR5K1, C3, DDX49, MRPS5, KIF4A, TEX14, CCT2, UTP14A, OR1F1, BTF3, ASPG, ELFN1, EIF3C, ST6GALNAC5, SRCAP, RNASE1, CCNB1, HSPB7, NPM1, TMEM198, HOXA13, ARHGAP8, OC90, STK11IP, OR10T2, RNLS, TMEM230, GOSR2, DNAH14, TOLLIP, ZFP30, OR52B4, PAPSS2, CCT4, COPS9, EIF3F, SIX5, TDRD1, TMEM47, PRELID1, AMD1, OR56A3, NUP133, NCR3LG1, PTGR1, SLC25A30, SIGLEC5, FAM227B, LARS1, SPATA31E1, ATP5MG, NACA, NRG3, OR7E24, RPL13A, AKAP17A, MRPS34, ARL14EPL, FAM43B, SPIN2A, CABP1, SELENOS, GXYLT2, TMEM94, LZTR1, OR2AJ1, HMGN1, BNIP3L, INO80B, ALKAL1, SLC35G6, PFDN4, FGFRL1, TMT1A, UPF3B, RFX7, BTBD9, TM4SF19, RPL5, HADHB, GDPD4, PPP1R14C, CXCR2, VARS1, RBBP8, RNF31, SNX4, PTPRT, DNAJB1, METTL16, OR6C4, ANKS1B, DCAF12L2, TEX261, HTR1D, PABPC1L2A, KCNQ1, RAB4B, COX7A2L, MDM2, COL19A1, SYT14, POM121C, PCDH8, C1orf174, ATP6V0E2, MSH5, SFR1, ARHGEF18, THEMIS2

Column: pgen.1006997.s019.xlsx-S13_Table-S13_Table_Manual_annotation_of_cluster_15_genes_involved_in_oxidative_phosphorylation
Caption: to the oxidation-reduction process, transmembrane transport, monocarboxylic acid catabolic process and fatty acid oxidation (**S13 Table**)  Manual annotation of cluster 15 (genes involved in oxidative phosphorylation).(XLSX)  Click here for additional data file
Genes (144): CYC1, UQCRB, NDUFA6, ATP5IF1, TSTD2, MPC1, MT-CYB, SMCO1, FSD2, ATP5ME, ASB18, SDHA, ENDOG, SDHB, POLDIP2, NDUFA12, NDUFB9, NDUFB5, SNTA1, C19orf47, KLHL33, TCF15, MAP3K15, COX7A1, MT-CO1, ATP5F1C, RRAGD, COX5B, HHATL, ATP5PD, FABP3, MT-CO3, ECSIT, NDUFS1, UQCR10, MCRIP2, ATP5F1A, SELENOW, BOLA3, TRIM54, ACACB, COQ10A, SLC25A11, MRPL12, MRPL37, MT-ATP8, TMOD1, ATP5MK, MRPL51, FXYD1, ACADVL, MT-CO2, SUCLG1, IDH3G, UQCRC2, HRC, CAV3, PEBP4, VDAC2, ATP5F1D, MRPL35, MT-ND1, NDUFB10, TCAP, NDUFV2, SDHC, NDUFS7, GOT2, MDH2, NDUFB7, UQCRC1, NDUFS4, IDH2, COX4I1, TMEM182, DLD, AFG3L2, NDUFA3, ATP5PF, SLC25A3, NDUFS3, COX6B1, MT-ATP6, MT-ND4L, MT-ND4, HADHA, COX6A2, ASB15, KLHL30, CPT1B, NDUFA10, TRIM63, MT-ND2, MT-ND3, CA14, ATP5F1B, ATP5PB, OGDH, COQ9, COX5A, MT-ND6, CHCHD3, NDUFS2, GPT, UQCRQ, VDAC1, CRAT, IDH3B, FH, ACO2, IDH3A, NDUFB4, UQCRH, MTRES1, TRAK1, SLC25A4, MPC2, NDUFS8, ATP5MC3, ATP5MJ, PDLIM5, ATP1B4, NDUFAB1, SBK2, LRRC39, RPL3L, ATP5MC1, MDH1, ACTN2, HACD1, LMOD2, CS, MRPS18A, NDUFV1, NDUFB6, PTP4A3, DLST, APOO, NDUFB3, PINK1, SGCG, CHCHD10, MT-ND5, NDUFA8

Column: pgen.1006997.s016.xlsx-S10_Table-Unnamed_1
Caption: a gene description, but not necessarily an HGNC symbol; these are also listed in **S10 Table**  Candidate gene descriptions for all unannotated Oar v3.1. protein-coding genes (potentially informative in the absence of a gene name).(XLSX)  Click here for additional data file
Genes (973): NDUFB8, FJX1, MROH7, BMP2K, HMGA2, ANAPC10, HDGFL3, DEFB107A, OR52E1, GRTP1, MRPL13, OR52K1, PIGY, PACRG, LRRC4B, IL1RAPL1, ANP32B, ANKS1B, WNT10B, DACH2, MAP2K3, TMEM121, FER, CNPY2, FAM227B, FBXL17, DNAAF19, DTD1, FGFRL1, OR2H2, ZNF483, TRAPPC10, CPPED1, HS6ST2, GUSB, VN1R2, POU6F1, GPBP1L1, SLC11A1, HOXA9, CFAP44, PLA2G15, CTNNA2, TMEM14C, CCT4, FAM107B, ENTPD1, CLN3, VSTM2B, QRSL1, GOLPH3L, MEA1, HBS1L, GPR176, EPS8L2, HMX2, TTC27, TAC3, APEX1, SENP8, PTPRS, FAM174A, KCNE1, OR52A5, SLC25A30, OR2W1, COPS9, CILP2, MANEAL, ATP5MG, PDLIM1, DYNLT2B, NDUFB1, NPL, ZIC5, CUL7, DUT, MSH5, DNAJC2, OR2B11, PAPSS2, CABLES1, CFAP251, NBL1, NKX6-1, TMEM47, FSBP, GABPA, OR4K13, PPM1L, BLOC1S5, TSR2, KCNJ12, PSMD9, MUL1, CD63, ICAM4, CSTF2T, SLC35G6, OR7A17, MATR3, FLVCR2, NEURL4, OR1F1, PKIA, PDX1, SLC8A1, DNAH12, TOMM5, MRPL15, MMGT1, SLC22A9, OR51I1, RNASET2, ASIP, SPEG, ZNF621, AMD1, RNASE7, FAM89A, WSB1, ZMYND19, PFN1, SRCAP, SCARB2, CXXC4, DNAJB8, RPS6, CEP162, CLEC6A, RAB3IP, FAM25A, NUDT3, UBE2F, CLNS1A, VPS33A, OR52A1, TRIM59, UPF3B, HAUS3, SLC6A9, PSMA1, BEX2, ALG9, AKR1B1, PRRT3, ROBO1, OR8G1, N4BP2L2, TP53INP2, SHROOM3, TIMM17A, SLC39A14, CMPK2, WIPI1, NEUROG2, ZNF148, NPHP4, OR5W2, FYTTD1, RNF14, GP6, PYCR3, TMEM8B, OR5V1, MAEA, IMMP2L, ZRANB2, SATL1, U2AF1L4, GRIN1, ZRSR2, ABCA3, ALG1, PIM3, POLE3, ZNF263, POM121C, USP16, ANKRD9, LEKR1, HTR1D, RAPGEF6, NDUFA11, SHH, OR2J3, P2RX5, THSD4, RNF168, ABTB3, PDHB, SIX5, HCN4, ATRIP, THEMIS2, MAP3K20, LKAAEAR1, TAP2, HNRNPUL2, ANP32A, TAF15, CTNNA3, WWP1, RNF113A, PPAT, EFHD1, NAP1L1, CKB, NME3, MSI2, HS2ST1, OR4K14, OR51I2, LTC4S, OR2G3, PRSS36, DACH1, TIMM8A, CLDN22, SCAMP2, SMYD3, ALKAL1, HIGD1A, ATF7, RPF2, WASHC1, GSG1L, SORBS2, BTBD9, ALG10B, CTF1, DNAJC19, VN1R4, HIBADH, LZTR1, KRT18, NRG3, DNAJB11, CCZ1, OR52M1, OR10K1, PDXK, RPS14, DDT, BLVRA, SLC25A51, FBXW10, VNN2, PA2G4, MORF4L1, PCGF3, AP3S1, GPR39, UVRAG, NCBP2, SELENOS, OR4C46, CCNB1, CCND1, OR2T27, EIF3C, ZNF181, SERTAD2, NCR3LG1, LRRC30, MTA3, RPL7A, RBFOX1, CEP170B, RPL13, CLRN1, SCAND3, OR52E4, SLC25A44, EI24, DEGS1, TBP, SQOR, DLGAP2, DBNDD1, AIFM3, C10orf53, VAMP8, PKD1L2, HOXA4, SULT1A1, RNF31, ATP6V0E1, GSX2, CELF6, RNF146, SC5D, EXOSC6, LARS1, TM4SF19, TOLLIP, TAF5L, SF3B5, MSL1, CACNB4, OOSP1, MTHFD2, SERF1A, HSPB2, HTATSF1, SFR1, PLSCR1, RBBP8, ZBTB45, PGRMC1, CXCR2, MED27, PDCD6, SLFN11, DLAT, CPNE4, RPS13, SYT2, TMEM80, KCNQ1, ZNF160, ANKRD63, AKAP17A, RILP, RYBP, TMED9, MOCS2, DRC4, VASN, SLC22A17, NUP133, ZFP30, ATOX1, SPATA31E1, WTIP, VCF1, UQCRFS1, ARPC1A, RPE, CDH23, RPL22L1, TMPO, TIMM23, ZNF322, CYB561D2, SNU13, MCPH1, NFU1, VHL, VAMP2, TARDBP, TMT1A, OR2AT4, EVI2A, SRP19, SENP3, SLC7A13, PFDN2, PSMB6, CATSPERZ, ZFX, MBP, INPP1, RPS25, NDUFA5, NPFFR2, PYCR2, OR51A4, SMIM8, HOXD9, SCHIP1, KCNJ1, ACSF3, HOXA13, PPOX, PRELID1, FFAR3, OLA1, ETFA, TMEM81, EBF1, SHISA6, OR51F2, NDUFA13, CELA2A, OR56A3, PPDPF, EIF3F, SET, AOC1, IRF2BP2, OTUD1, CCDC25, ZSCAN16, BST2, PDLIM2, LDHB, TIMCC, BTN1A1, PCDH11X, PSIP1, SLC2A5, SIGLEC5, NDUFAF2, KRT222, PCMTD2, CDK11B, PTPRT, WDR45B, DPPA4, ZMYND8, TFG, ZNF787, DEFB119, MRPS34, PRPF18, RPL27, IQCF3, MARCHF11, EGR1, KDM4C, MED4, ALDH3A2, ENPP3, UFC1, IER5, PPP1R14C, PHF11, METTL16, DAZL, TM9SF2, DSCAM, LRAT, CSAD, OR5H2, BOD1, EMG1, RNLS, ATP5F1E, TJP2, HAND2, SHISA9, TMED6, EIF4A2, ZKSCAN7, TMPRSS11E, MTG1, RIPOR2, RPP14, ZNF566, HPSE2, SMS, PTPRG, USP32, CAPZA2, ANAPC15, ICOSLG, ASAH2, OC90, PPP1R14B, NAA30, ERH, RRAGC, TUT1, YKT6, UNC80, HERC6, GOLGA3, CORO2A, NASP, PITHD1, CIMAP3, TMEM132D, ASB3, CBS, C2CD4A, DNAJB1, TOP1, COXFA4, NDUFAF4, MAP2K2, SMN1, TMEM178B, ANKRD44, TSTD3P, CIAO2A, KBTBD4, HMGN1, FBXO16, DCAF12L2, STK11IP, HOXB8, ACOXL, ATMIN, RPLP0, ZNF623, CRYBG3, NDUFC2, FGF13, GALNTL6, OR2AJ1, ARHGAP19, CSTB, EEF1B2, ARHGAP8, ARHGEF18, IRX1, FBXW5, ARVCF, RTTN, SPAG5, EMX1, LY9, ZSCAN31, ACAD10, RBM7, RPS24, SNX4, TMED7, ANKHD1, AOPEP, PSMC6, OR1A1, CACNA1B, OR10C1, CHKB, ARMCX6, PCDH8, IRS2, HSPB7, ZSCAN26, MOGAT2, DNMT3L, TEX19, MPHOSPH6, PDCD5, SYP, OR52B4, NDUFA9, SRL, BET1, DNAJC8, BTF3, COX17, NPDC1, SMUG1, CENPO, HADHB, KATNBL1, OR2Z1, ALPI, CCSAP, IL10RB, SGK3, PFDN4, SKIC8, RNF220, GRK1, HNRNPK, OR52H1, PRAME, OR5K1, RCN3, RPS15A, TECPR1, KIF4A, AGL, ATP5PO, RPL10A, LOXHD1, HECTD4, TDRD1, PRORP, XRCC6, BBS1, PTGES2, LTV1, SNURF, LACC1, NMU, SRSF10, SLC2A3, GTF2H2, ADRA1B, SRXN1, CHSY3, ZNF2, COA6, DNAJC14, SHTN1, TMEM198, EFCAB14, GSR, RNASE12, RPL38, C1QL3, NOL12, DHH, VMA22, ECHDC2, WDR24, COL19A1, NSG2, RDH12, PHPT1, CPEB2, EVA1B, AGRN, RNF135, CXCL17, LHFPL3, ART5, ISY1, LEMD2, TNK2, AQP7, RERE, ZNF703, RPL6, TMBIM4, MDM4, OR2B2, SNAPC2, SUMO3, CASR, OR4E1, GARIN1A, PTCH2, CAPZA1, RBM27, SERGEF, NREP, RPS12, NDUFB11, TRUB2, OSBPL1A, BACC1, C1orf174, OR12D2, ZC3H11A, PRSS58, PAICS, VAMP3, POLR3F, CDK3, CLTRN, ZNF850, INSM2, MKRN1, SRSF6, GDPD4, MRPS5, CMBL, RUMY1, FAHD2A, GRM8, TPD52L3, SETMAR, HES7, AIF1L, UQCR11, COX7C, CALHM4, POP1, OR7E24, EFNA3, CXADR, TOPORS, TBC1D12, KIF11, TMEM231, CCT2, BMX, KCNMB2, RAB40B, SH3RF1, PAPOLA, SYNJ2BP, RNASE1, THOC2, C1GALT1C1, TEX14, SYT14, EZR, TSTD1, RALYL, PMFBP1, OR2L2, BHLHA9, ZFP14, NELL1, CIRSR, VDAC3, SYN3, DNLZ, GOSR2, EOLA1, EXOC4, PTP4A1, CDK18, MLYCD, SLC22A10, SNX29, NDUFA7, PDHA1, XKR4, PF4, PTTG1, NFYB, HHAT, RPL10, SPIN2A, KIF26A, AEBP2, OR52K2, BORCS7, RPS27A, NRTN, ZCRB1, MAGEA10, OR8K3, POU4F1, TIGD1, TLCD4, UBD, ZC3H14, CCDC71L, UPP1, TPX2, GXYLT2, UBE2QL1, VGF, RPL23A, COX7A2L, RHOG, SF3B4, ZNF451, YWHAE, GIMAP7, SPIN2B, LCOR, TEAD2, MRPL41, SPATS2, GPN3, LSM6, IER3IP1, BMI1, ZNF709, TRIM54, TCERG1, ACSL6, PNP, BABAM1, RAB4B, STRBP, ZFYVE28, ARL14EPL, CCT6A, HNRNPC, SLFN12L, BUB3, EZH2, FAM110B, KCTD8, DEFB105A, MEIOB, TRDN, CYP2J2, RPL9, DERA, MOCS1, NMT1, MRPL30, EXOC3L2, TMEM170A, OR51G2, YAF2, COPB1, MMD, RUFY1, CBY3, HAS2, UBE2H, PPP1R2, CHMP5, ARHGEF10L, RBM4, SLCO1B3, MIA, RPS10, DUSP5, MDM2, OR51V1, FSCN3, L3MBTL1, DNAJA1, XKR6, ERMAP, MRPS17, FGFBP3, AUTS2, GK, CABP1, DMD, RPS15, PROSER2, POU6F2, ERCC6L2, BCDIN3D, OR10T2, LGALS7, FOXF1, RPL5, MARCKS, CYSRT1, ATP5MF, ATP6V0E2, OR56A4, IDS, USF1, CFAP298, ELFN1, C3, TLCD3A, NICN1, RAD54B, SYNPO2L, IMPACT, PTF1A, PIR, PI4K2B, ZCWPW2, DYRK1B, C1QTNF3, EPPK1, CLIC6, DDX49, AIMP1, FAM222A, GIMAP5, PRR22, ASPH, PABPC1L2A, DNAH14, AADAC, ATG5, CYB5R5, SLC7A3, OR6C2, SSU72, WRNIP1, PYURF, EXOC1, BLOC1S3, MICAL2, NACA, SNX7, OR52D1, TMEM121B, TRIM71, FBLIM1, DTD2, TAF11, PEBP1, LYNX1, UTP14A, CDC26, OR8B3, SKP2, TMEM88, SIRPA, MIS12, BCCIP, RFX7, COX7B, TRIM64, HMGB2, NPM1, STUM, RPL37, HIC1, MXRA7, TAAR6, CCDC86, CTBP2, COMMD7, CBFA2T2, THAP11, SNX10, CRHR1, OSBPL9, MRPS2, ZKSCAN5, TMEM45A, WFDC3, MUSTN1, LAMB4, MROH2A, OR51G1, PSENEN, FGF14, DAP, SMIM24, OR10A3, DCAF4, PAPSS1, CP, ST6GALNAC5, GSK3A, GSTO1, COG8, TCERG1L, ANAPC11, PPP1R12B, GPR141, OR8A1, UCHL3, INO80B, RPL4, AHCY, HCAR2, RPL13A, CFAP36, VARS1, TMEM230, OR11G2, STEAP1, GSTM1, ZNF282, SLIRP, BNIP3L, MTHFS, RPS3A, OR51M1, KLRC1, TAMM41, TFB2M, LYRM9, PAWR, TEX261, PRRX1, MCM2, FAM43B, CRTC2, FBXO27, TMEM94, LOC102724023, EID1, RPL3, SUPT3H, TMEFF1, PTGR2, SPATA31F1, MAFA, PFDN5, PTGR1, DCLK1, OR6C4, SMIM7, CHRAC1, ASPG, SH3BGRL3, LY6G5B, DYNC2I2, PWP2, OR8J3, RPL7L1, MRGPRX2, BBIP1, NIP7, TNNI3K, MOBP

Column: pgen.1006997.s032.xlsx-S24_Table-Unnamed_22
Caption: alignment. Unlike alignment-free methods, however, HISAT/StringTie can be used to identify novel transcript models (**S26 Table**)  Novel transcript models in the StringTie assembly.(XLSX)  Click here for additional data file
Genes (104): HTR1D, DNAJB1, ZNF140, PAICS, EI24, ZNF821, NRXN3, PAPOLA, DNAJC2, BLOC1S5, DEGS1, ERMN, THOC2, TMEM74, SELENOI, DNAH14, QRFPR, EXOC4, RNF14, ALDH3A2, FGF5, SLC45A4, TMEM236, VIM, ZNF516, EGR1, EPPK1, TAF5L, RPL4, FBXO3, IMMP2L, EIF4A2, NAV1, ZNF713, PSMC6, BEX2, SLC25A51, TIMCC, CNR1, NAPRT, DNTT, CXXC4, B3GNT7, HS6ST2, ZNF322, TFPT, ZNF683, ZNF286A, SPTSSA, DERA, BUB3, PPP1R3A, ZFP14, SENP8, WBP1L, SHISA6, GRK1, TCERG1, SLC12A6, WNT10B, ADRA1B, PPAT, CHST14, ST6GALNAC4, LENG8, RPL5, DCLK1, ATP2B4, UTP14A, ZNF263, STRBP, USF1, SLC25A40, MAP3K10, SPTAN1, MANEAL, ZNF213, NPM1, MDM2, ATMIN, ARMCX6, DNAJA1, CDH23, FYTTD1, CELSR1, OR5V1, FAXC, RPS25, NUCLEOLIN, ZNF461, SLC35G1, ZNF646, TAF15, ZNF771, PKIA, GALNT18, PROSER2, SHROOM3, RBBP8, PYURF, CCDC86, PSMB6, PEMT, FGF23

Column: pgen.1006997.s029.xlsx-S21_Table-Unnamed_1
Caption: instance, encoding a protein similar to one of known function and showed coding potential (**S23 Table**)  Coding potential of putative novel CDS.(XLSX)  Click here for additional data file
Genes (46): LIPF, H1-5, ATP5F1C, RAC2, SDHD, MRPS28, H2AC15, JUND, DERL3, TIMM13, LDOC1, TERB2, COA3, PNRC2, POP7, TAF9, SRSF5, ACADM, TXNDC12, TENT5C, CRIP1, SAP30L, FUT3, HMCES, RAB43, NUDCD2, CAPNS2, ACY1, HEXIM1, ATP4B, H1-4, NXT1, VPS25, PHLDA3, BCAS2, PTGDS, FEM1A, RNPEPL1, MXD4, ARL8A, CD151, CLIC3, KRT19, H2AC4, CYP21A2, CCDC85B

Column: pgen.1006997.s015.xlsx-S9_Table-Unnamed_16
Caption: downstream conservation of genes in a related genome, cattle (Bos taurus annotation UMD 3.1). **S9 Table**  Candidate gene names for unannotated Oar v3.1 protein-coding genes: longlist.(XLSX)  Click here for additional data file
Genes (1038): PTGR1, GSK3A, CCT2, DNAJB8, CRTC2, SH3BGRL3, SATL1, VMA22, RNF146, CLEC6A, HIGD1A, ALKAL1, RAB4B, PITHD1, PSENEN, MAGEA10, ENTPD1, PPAT, PRR22, HECTD4, SYNJ2BP, MRPS5, MEA1, RPL7A, HIC1, SQOR, NFYB, UBE2QL1, TM9SF2, PLEC, SI, RTTN, USP32, RPL9, NDUFC2, MTX1, RPS6, USF1, NIP7, SMS, KRT222, HNRNPK, OR2Z1, AOPEP, PSMB6, NDUFAF4, OR12D2, LZTR1, ASB3, CUL7, MED27, NPL, SYP, STUM, CFAP298, ARVCF, GRIN1, RYBP, POU6F1, ALG1, POLR3F, TRIM71, ECHDC2, LKAAEAR1, GPR141, LEMD2, RERE, SET, FBXO16, PRELID1, PTF1A, TRAPPC10, OSBPL9, SHBG, SPATS2, MTA3, SETMAR, BORCS7, RPL23A, PRSS58, UCHL3, YWHAE, PAWR, PNP, SENP8, C1GALT1C1, OR6C4, BUB3, ISY1, CACNA1B, CSAD, PYCR2, CFAP36, SPIN2A, RAD54B, SLC11A1, ISCA1, ACAD10, EVI2A, KCNJ1, UPP1, SLC25A30, EXOSC6, ATP1B1, ACE, SIRPA, OR2B11, ARHGAP8, SHROOM3, PDCD5, BMI1, SLCO1B3, OR52K2, PTCH2, EIF4A2, GPBP1L1, HTATSF1, RUMY1, TSTD3P, ZNF850, UPF3B, DYRK1B, LARS1, OR52H1, KCNE1, HOXB8, CXADR, RBM4, BTN1A1, MIS12, TRAPPC9, TTC27, MROH7, XRCC6, MMGT1, OR4C46, CPPED1, NEURL4, FZD3, KCTD8, ZNF160, ATG5, KIF26A, GP6, BACC1, POM121C, TECTA, DEGS1, NUDT3, ZNF483, RPS13, FAM89A, AEBP2, TAP2, DTD2, LOXHD1, ADRA1B, TRA2A, ARHGAP15, GRM5, SYT2, RFX7, CCDC25, TFG, KATNBL1, DNAJC2, ZCRB1, TEX261, DHX37, SNX7, NDUFA7, ZFP14, ZFP30, PRDM16, TIMM8A, NDUFA11, PI4K2B, ATP5F1E, NAA30, DUT, PTDSS2, FSBP, MDM2, VNN2, RBM7, OR51I2, RNF14, OR52E1, MTHFS, ROBO2, CSTB, TMEM47, TMT1A, MCM2, MRPL15, EBF1, SELENOS, OR11G2, CCDC71L, TARDBP, RNF135, TMED6, ZFX, DDX21, GIMAP7, DERA, DNAJB1, LGALS7, OR6C2, NASP, EXOC4, AMD1, RPL13A, TSTD1, ARMCX6, MTHFD2, PCDH11X, CHRNA10, HES7, SPAG5, ANKRD44, SMYD3, C1QL3, NPC1, TOPORS, WSB1, EMG1, SERTAD2, MARCKS, FAHD2A, OR51G1, BTBD9, GABPA, SPIN2B, C1QTNF3, STAB1, SSU72, HOXA13, PCDH9, FFAR3, CYP2J2, EZR, CFAP44, MOBP, SHTN1, NOL12, APEX1, OR10T2, PIR, OR4E1, WWOX, SF3B4, ART5, INO80B, USP16, ARID3A, RPL7, TIGD1, SENP3, EMX1, HOXA9, LEKR1, ZSWIM8, RNF31, NME3, UBE2F, UBD, TMEM170A, GSX2, OR56A3, PPP1R2, CLRN1, BUD31, FLVCR2, GOLPH3L, ALDH3A2, SULT1A1, RPL7L1, MOCS1, FOXC2, BCDIN3D, ZNF181, FAM13A, CBY3, BHLHA9, MAML1, THAP11, LRRC4B, SNX29, HIBADH, ERH, OTUD1, CTBP2, OSBPL1A, TMEFF1, ZCWPW2, DNMT3L, USP28, SLC2A5, TOM1, TMEM121B, CXXC4, OR2J3, TMEM198, GK, CAPZA1, CELF6, PDX1, CRYBG3, OR2G3, FAM25A, DNAH12, DPPA4, MOCS2, HOXA4, CHMP5, VAMP3, GPN3, AGRN, CPEB2, DNAJB11, ZNF2, ZCCHC17, MROH2A, DNAAF19, PPP1R14C, DTD1, WFDC3, POU6F2, ZSCAN26, CILP2, TDRD1, PRRX1, OR56A4, TMED7, ZGRF1, DUSP5, KDM4C, NAP1L1, NTRK3, SPATA31E1, FAM227B, CKB, CABP1, PAICS, CXCL17, MMD, LSM6, DYNLT2B, GSTM1, ARHGEF18, ASPH, RAB21, RNASE7, CHKB, ICOSLG, PPDPF, HMGN1, HBS1L, PCMTD2, NDUFAF2, PDLIM2, BLOC1S5, NLGN1, QRSL1, ATP2B4, TAF5L, STRBP, EPS8L2, UQCRFS1, ID2, FER, VSTM2B, CCSAP, DNAJC14, PTPRT, TOP1, VARS1, HAUS3, CDC26, TIMM23, TMPO, MSI2, OR52D1, RCN3, P2RX5, ICAM4, CYB5R5, ETFA, TMEM94, ZFYVE28, OR52K1, PSMA1, SPEG, CDH23, SMN1, TSR2, TMEM81, UNC80, MICAL2, OR7A17, CDK11B, DDX49, NPM1, ATP6V0E1, GPR39, NCBP2, OR7E24, RNF168, VASN, ZMYND19, CBFA2T2, DCLK1, ATMIN, ANKRD63, PMFBP1, HMGA2, DYNC2I2, NDUFA5, EIF4E2, GOSR2, CNTNAP2, MUL1, TPX2, HSPA4, MLPH, ANKRD9, MRPS17, PROSER2, TOMM5, RPF2, CFAP251, SORBS2, TRDN, EML5, EGR1, MED4, SCAMP2, PPOX, CCDC86, FAM107B, GDPD4, KCNQ1, BBS1, WDR24, RABGGTB, OR5V1, CDK18, WWP1, DRC4, RALYL, WNT10B, FAM174A, PKD1, CIAO2A, DBNDD1, BET1, XKR6, DNAH14, TMEM231, FBXW10, COL19A1, HADHB, OR51V1, CABLES1, POP1, CYB561D2, BNIP3L, ZNF451, MEIOB, BCCIP, GTF2H2, OR52M1, WIPI1, ZMIZ1, CXCR2, KCNMB2, EVA1B, DSCAM, VN1R2, ERCC6L2, ZIC5, NDUFB1, OR2H2, VAMP8, NRXN3, MCPH1, SCARB2, SMYD2, PTPRS, PPM1L, RAPGEF6, STEAP1, RPL37, AKR1A1, ANAPC15, SKIC8, DAP, FOXF1, DLAT, PLSCR1, LAMB4, EOLA1, FJX1, DNAJC19, PDLIM1, ZNF623, MAFA, RPL10A, MAP3K20, MPHOSPH6, ANKS1B, AP3B2, HS6ST2, MDM4, PTGR2, COG8, PSIP1, DLG2, NFU1, PFAS, OR10C1, ACSL6, GARIN1A, CEP162, KIF4A, RAB3IP, PKD1L2, RPL27, PTTG1, GXYLT2, FSCN3, YARS2, OR5W2, MATR3, LACC1, NUP133, ACSF3, DHH, ATOX1, VPS4A, MLYCD, SUPT3H, HTR1D, KBTBD4, NICN1, OR2L2, NBL1, TLCD3A, PAPSS1, IER5, RPS27A, YAF2, ATP5MG, SLC35G6, KIF26B, PRPF18, HERC6, FGFRL1, LTV1, ZNF263, IDS, GRK1, SMIM8, ADAM10, CLTRN, ARHGEF10L, TAAR6, VN1R4, TMBIM4, RHOG, CP, FAM222A, CCT6A, FGF14, MRPL30, ALPI, ERMAP, FERRY3, MSH5, TCF7L2, TJP2, OR10A3, SNURF, HMGB3, COX17, SCAND3, GSR, PCDH8, SLC22A9, FUS, DCAF4, METTL16, ST6GALNAC5, FAM110B, PWP2, BBIP1, C1orf174, ANP32B, SF3B5, NSG2, GSG1L, CLDN22, SRSF6, RPL3, SLC7A1, DMD, RUFY1, EIF3C, NDUFA9, RIPOR2, NEUROG2, TMED9, THOC2, SYT14, PCGF3, AADAC, SLC25A51, HMGB2, CLIC6, POU4F1, ZC3H14, RNF113A, CMBL, HCAR2, HNRNPUL2, SRP19, PRRT3, BOD1, HS2ST1, ARPC1A, CTNNA3, OR4K14, STK11IP, DNAJA1, NPDC1, OR51I1, MXRA7, ENO1, MKRN1, ATP6V0E2, IMMP2L, ZNF282, MIA, MYLIP, SPTAN1, HOXD9, COX7A2L, DLGAP2, ARL14EPL, PACRG, ZNF148, CORO2A, RBFOX1, NRG3, TP53INP2, L3MBTL1, ASPG, DNAJC8, TIMCC, ACADM, ANAPC10, PDE4B, LY6G5B, DACH1, SPATA31F1, ST6GALNAC4, PYCR3, CLN3, CMPK2, PABPC1L2A, RPS25, SERGEF, UVRAG, AIFM3, CCZ1, CEP170B, OR4K13, CELA2A, FBXO27, DDT, ZNF322, RPS15A, TIMM17A, EI24, PTP4A1, SMUG1, BLOC1S3, TMEM8B, SRCAP, CHRAC1, NACA, DEFB107A, EEF1B2, MOGAT2, OR1F1, FGFBP3, HPSE2, PPID, OR2B2, ZSCAN31, ROBO1, RPS15, MUSTN1, ZRSR2, CCNB1, SLC22A10, MRPS2, MSL1, OR2W1, OR2AJ1, HNRNPF, CBS, PYURF, PRKN, COA6, RPL38, SLC2A3, NKAIN2, PHPT1, RPLP0, OC90, PCTP, OR52A5, EZH2, LRAT, TAF11, OR52E4, VGF, VCF1, DNAH9, FGF13, TLCD4, AP3S1, RPS10, PFDN4, SFR1, OR51F2, RNF220, PPP1R14B, RPS12, CCT4, SHISA6, EFHD1, AUTS2, CAPZA2, C10orf53, BEX2, KCNJ12, ZNF566, COPB1, AQP7, CTF1, SLC8A1, SRSF10, MAP2K3, LOC102724023, DNLZ, RPL6, PFDN5, PFN1, ATP5MF, PRAME, RPL10, CENPO, EXOC3L2, SPG7, TMEM121, RNASET2, RPS24, RNLS, PDXK, CCND1, DNM3, IL10RB, OR1A1, PDZD2, WTIP, RPL22L1, NPHP4, SNX4, PDCD6, ZMYND8, THSD4, ABCA3, PRSS36, RPE, CIMAP3, TESC, MRTO4, SLC25A44, TOLLIP, NPFFR2, CTNNA2, MORF4L1, SH3RF1, C2CD4A, ACOXL, ASAH2, PHF11, GALNTL6, TNK2, MRGPRX2, TCERG1L, SNAPC2, IER3IP1, ALG10B, KRT18, EID1, GPC6, NMU, TRIM64, OR51A4, IMPACT, ZRANB2, OLA1, RPS14, ARHGAP19, COPS9, TRIM54, IRS2, LYNX1, OR10K1, KIF11, OR2AT4, SKP2, DCAF12L2, LCOR, OR8A1, PA2G4, AGL, NDUFB11, RDH12, TBC1D12, ZNF709, OR8J3, DEFB119, CATSPERZ, SLC7A13, PLXNB2, VHL, TM4SF19, OR52A1, NCR3LG1, TMEM230, UTP14A, DAZL, TPD52L3, OR5H2, HMX2, LARP4, CSTF2T, BLVRA, TAMM41, HDGFL3, ZC3H11A, EIF3F, HAS2, WDR45B, DEFB105A, EPHA6, GOLGA3, PEBP1, SCHIP1, NRTN, NELL1, GRM8, ATF7, SIX5, MAEA, HCFC1, SC5D, PIM3, HNRNPC, AKAP17A, TMEM88, PSMC6, SHISA9, BTF3, U2AF1L4, LRRC30, ANP32A, LTC4S, EEIG1, DGAT1, MECOM, OR8G1, CIRSR, GSTO1, GIMAP5, TRIM59, NKX6-1, TMEM45A, OR8K3, LHFPL3, NMT1, IRX1, CHSY3, SUMO3, RILP, PFDN2, CNPY2, SLFN12L, UBE2H, ABTB3, KLHL1, VPS33A, OR8B3, SLC39A14, ZNF703, COMMD7, RBBP8, ELFN1, CLNS1A, SYNPO2L, A2ML1, TRUB2, FBXL17, UFC1, OR5K1, BMP2K, NDUFB8, RPS23, FZR1, FMN1, TEAD2, PKIA, ALG9, CDK3, RAB40B, ANKHD1, TMEM132D, PIGY, SLIRP, SMIM7, ZKSCAN7, EFNA3, SLC22A17, FBXW5, TMEM80, TBP, OR51M1, NR3C2, RPL4, TECR, KLRC1, GUSB, HSPB7, ZNF787, AIMP1, RPP14, THEMIS2, CASR, OR2T27, PTPRG, IRF2BP2, TAF15, ANAPC11, RRAGC, SNX10, PRORP, IL1RAPL1, TPCN2, EXOC1, PAPOLA, XKR4, TEX14, DACH2, CALHM4, LYRM9, SLC6A9, HAND2, NREP, SERF1A, AHCY, SHH, OR51G2, BMX, INSM2, DENND1A, TMEM178B, AHSA1, CASKIN1, TFB2M, N4BP2L2, MRPS34, PSMD9, PTGES2, TNNI3K, WRNIP1, PAPSS2, GPR176, THEM4, CRHR1, MRPL13, TMPRSS11E, OOSP1, SGK3, AIF1L, EPPK1, SIGLEC5, TMEM14C, SNU13, EFCAB14, MANEAL, RNASE12, ZNF621, FAM43B, FYTTD1, ATRIP, POLE3, BABAM1, CYSRT1, ZKSCAN5, AOC1, ZSCAN16, IQCF3, PGRMC1, RNASE1, AKR1B1, VAMP2, INPP1, TAC3, ZBTB45, SYN3, SLC7A3, YKT6, TECPR1, HHAT, CACNB4, RPL5, SELP, FBLIM1, OR52B4, SGCZ, ENPP3, C3, MRPL41
